Gene lists read by software from the paper's tables and supplementary files (Rummagene). Names were converted to human gene symbols, whatever the organism studied; row order is not kept.

Genes (9): BCR, COL3A1, EGFR, HHLA2, KAT2B, MDM2, PTEN, STIM1, STK11
Column: fimmu-15-1454720.nxml-Table_2-Classification

Paper: PMC11550933
